Source: Rummagene, which extracts columns of genes from supplementary tables. Genes are given as human symbols even where the study used another organism, and not in the table's order.

Genes (1171): THRB ZNF311 AHR CTNNB1 FOXA1 JMJD6 FOXF1 ZNF33B MBD3 BAHD1 ZNF697 ZNF285 ZNF280A USF2 ZNF250 NUFIP1 ZNF300 ZNF544 KLF14 ZBED1 PRDM14 STAG1 ZNF75A CREM ZNF613 ZBED2 HDAC6 SREBF2 ZNF597 NCOA1 THAP1 HNF1B GATA2 RAD51 ETS1 RFXAP DAXX NR2C1 TEAD2 HOMEZ MED25 TBX18 ISL1 TCF12 KLF17 KLF7 RORB CBX4 ZNF449 ESR1 TBL1X SMAD5 SNAI2 CARM1 ZBTB14 NFIX GATAD2A HBP1 ZNF572 ZNF830 ZNF135 SP2 TCF25 ZNF3 GTF2A2 PRMT5 ZSCAN31 WDR5 E2F1 TCF7L2 SNAPC1 XRCC5 OVOL1 SSRP1 ZNF407 KLF6 TFAP2A ZSCAN21 ZNF143 SCRT1 HAND2 ZBTB10 ZFX ZNF317 FOXM1 KLF8 TAF15 ZNF256 TAF7 HDAC3 ZNF558 HLF ZNF93 ZNF12 MCRS1 DLX4 ZNF582 NR2F6 PITX3 PREB CDK7 CBX3 GABPA ZNF335 MIER1 ZNF784 AGO1 NCBP1 ZNF76 ICE2 PDX1 CERS6 ZNF280D MBD2 RBBP5 NR0B1 ZNF592 ZNF579 HNRNPUL1 ZNF432 INSM2 ETV2 MLXIP MSX2 ERG NFATC3 EWSR1 ZGPAT TWIST1 TRIM24 CHD4 ARID1B GABPB1 MAFG MXD4 SMAD2 ZMYND11 CBX7 HIVEP1 EP400 ZNF124 TBX2 PPARGC1A SPDEF CTCFL ZNF639 ZNF302 CBFA2T2 TCFL5 NCOA6 CREB3L1 ZNF404 CBX1 FOSL1 NR4A1 MEF2D PLAG1 CDC5L E2F5 SMARCC1 CRY1 LIN54 ZNF433 HOXA9 DUX4 CCNT2 SOX10 E2F3 PAX6 NKX2-1 ZNF90 ZNF528 PBX3 ZNF350 SOX3 ZBTB11 ZNF584 ZNF483 MAX TRIM22 ZC3H11A YY1AP1 BRD2 BRD9 ZNF133 WRNIP1 ZNF514 SOX11 ZNF577 BRD4 ZNF274 ZNF384 ZKSCAN8 IRF4 BRCA1 TRIM28 ZNF148 GTF3C5 PHF19 CUX1 SMAD3 ASXL1 BRD1 KDM3A PHF20 ZEB1 ZFP42 ZNF696 SMC4 PHB2 MEF2B KLF15 RB1 MAFB NFXL1 HOXC6 HNF4A ZNF341 BATF3 MLX CEBPB CASZ1 ZIC5 MAF ZEB2 SUPT5H MED1 CHAF1B ZNF391 WDHD1 MCM2 ZNF740 SALL1 ZNF114 HOXC5 ZNF263 ZNF41 SUPT16H CDK9 ZBTB44 TERF1 TRIM25 ZNF267 EHMT2 ZNF7 ZNF30 ZNF792 MGA RBP2 NR1H3 ZNF510 LCORL ZNF883 ELK4 ZNF425 SREBF1 RBM25 ZBTB42 SIN3A NFE2L2 ZNF134 MAML1 SP1 MZF1 TBL1XR1 ILF3 ZNF611 PCGF2 ZNF19 PRDM1 SHOX2 MAZ CEBPZ ZMIZ1 SALL2 ZHX1 XBP1 NFKBIZ RING1 TOX2 ZNF17 TFAP4 NCOA3 ZFP28 MRTFB ZNF454 ZNF532 GLIS2 SMAD4 BDP1 ZNF789 RBAK NBN CHAMP1 SAFB ZNF24 MEF2A ZNF791 PRDM15 ATF1 MNT ZNF737 MPHOSPH8 KDM6A ZNF573 KDM5B TP53 KLF5 U2AF2 NUTM1 NFE2 NOTCH3 INTS11 SRSF1 MYOD1 ZNF491 JDP2 ZFY ZNF320 SRF ZBTB6 ZSCAN4 ZNF473 SMARCD3 HEXIM1 PPARG RBM34 CDX2 ZBTB5 GTF2F1 NRF1 ZC3H8 ZNF524 ZNF550 ZNF266 ZFP91 ZNF81 ELL AFF1 APC ZNF816 ZNF654 HIF3A NFIB ZNF146 KMT2A MLLT1 NFRKB CTCF KAT2B ELF2 PRDM4 POU3F2 LMO2 ZNF354A USP7 ZNF490 GSPT2 GATAD1 ZNF823 THRAP3 PRKDC ZKSCAN3 CBLL2 ZNF800 LMO1 ZNF502 GTF3C2 ZNF667 DDX5 SP7 CAVIN1 PHIP ZNF431 DEAF1 BCLAF1 SRC TCF7 MECP2 PHF21A KLF4 DR1 ZIC2 SP5 ID3 OVOL3 PCBP1 HOXA7 ZNF644 ZNF362 HMGB1 SMC3 RARA ZMYM2 BRD3 ZNF649 ZNF23 ATM SIRT6 BACH1 ZBTB21 ARRB1 ZNF677 ZNF708 ZNF837 HDAC2 FANCL ZSCAN18 TCOF1 SKIL IRF2 STAT2 KLF12 CD74 DACH1 BICRA RAD21 MAFF TFDP1 MTA2 PLRG1 SND1 ZNF205 NR3C1 NRIP1 SNIP1 YY2 HEY2 FEZF1 ZSCAN23 TCF21 GTF2B CHD8 ETS2 ZNF687 EZH1 ELF3 CTBP1 E2F6 ZNF736 ZNF669 ICE1 ETV6 ZNF366 ZFP64 ZKSCAN1 ZNF215 ZNF843 TBXT SPIB RCOR1 WT1 GMEB2 ZNF322 ZSCAN30 AFF4 GRHL1 TET2 HSF1 ZNF337 ZNF253 BAP1 CCAR2 PHF5A ZFP69B ZNF616 ZNF44 MAFK MBD4 GLI1 TFCP2 ZBTB20 ZNF462 FOXF2 PHOX2B RFX1 BCL11A OTX2 POU5F1 SVIL SMAD1 DPF1 ZNF485 ZFP69 ZBTB33 CTBP2 DNMT3B CBX2 ATF2 JUND ZNF565 ZNF101 ZNF700 ZNF507 PRDM2 FOXO1 ZNF598 ZNF398 TBX21 PALB2 OLIG2 SOX13 ZNF331 TARDBP HHEX ZNF652 ZNF429 FOXS1 ZNF281 HNF1A ZNF596 ZNF142 L3MBTL2 MTA3 BMI1 ONECUT1 HNF4G ZNF621 ZNF232 TAF2 MYC MORC2 SUZ12 ZNF749 LDB1 ZNF567 ZNF585B IKZF1 MYBL2 PBX1 ZBTB26 OGG1 ZNF395 HMGA1 NIPBL ZNF155 ZBTB24 ZNF248 PRDM10 NR5A2 ESRRB SETX MED12 ZNF213 ZNF585A PGR XRN2 LIN9 EED ETV1 HNRNPC ZBTB48 SMARCA5 SATB1 TAL1 ZNF774 KLF9 JUNB SRSF4 PBX2 OGT RORC ZNF563 TP73 RYBP NR2C2 ZNF587 GPS2 SPIN1 ZNF622 HMBOX1 CDK8 ADNP ZNF257 U2AF1 FOXK2 ZNF765 HMGXB4 ZNF554 ZNF496 ZNF18 SIN3B IRF5 ZNF318 KAT2A IKZF2 TP63 ZNF441 HDAC8 KDM4C AHRR ZNF548 ZNF430 NFYB BHLHE40 EBF1 ZNF786 NME2 CREB3 REPIN1 ATF4 ZNF410 ZNF282 HOXB8 NKX3-1 THRA ZNF610 TERF2 PRDM12 IKZF3 GLI4 NFKBIA BCL6 MYF5 SOX2 ZNF28 TFEB ZNF140 ZIK1 CC2D1A ZNF319 ZNF675 ZNF112 ZBTB12 ZNF418 NR2F1 TFDP2 LEF1 FOSB MAML3 GMEB1 ZNF467 DDX21 NCAPH2 POU3F1 ESR2 COBLL1 ZNF605 DRAP1 ZNF530 ZXDB ZNF711 ZNF768 ZNF202 ZNF484 SMARCB1 ZNF16 ZNF518A ZNF182 ZNF493 SFMBT1 FOS ZBTB2 ZNF641 MTF2 ZNF83 ZNF48 POU4F2 CIITA BHLHE22 SRSF7 ZNF292 ZNF138 LHX2 MAF1 ZBTB7B ZNF574 SALL3 ZNF629 NFYC SP3 ZNF10 VEZF1 EGR1 NFATC2 ZNF684 ZNF492 ZNF513 MED26 GFI1B NR5A1 ZNF223 HOXB13 ZNF214 ZNF671 TAF1 RUVBL1 HCFC1 DDX20 ZMYM3 CHD1 PTBP1 ZNF132 HOXB5 TFE3 SMARCE1 ZNF207 REST YY1 TBX3 TEAD4 RNF2 FOXA2 ZNF354C ATXN7L3 PRPF4 NR2F2 ZNF770 ZSCAN29 ZNF57 ZNF730 NEUROD1 NFIC JARID2 TOP1 TCF3 REL ZNF260 KDM4B PSIP1 NFAT5 PCGF1 ZNF416 ASXL3 ZNF783 NFKB2 CDK6 ZNF264 GATA6 GLI2 E2F4 KAT8 ZNF84 MNX1 IRF1 PCBP2 ZNF764 NOTCH1 ZNF808 RELB ZNF680 TRIP13 TBP GATA1 PAX5 ZNF189 SAFB2 EP300 PAX8 PROX1 CHD7 NFIA ZNF534 MTA1 HDGF ZNF512 KDM5A ZNF785 ZBTB49 ETV4 GLIS3 HMGB2 PARP1 ARID1A CDKN1B ARID3A KDM1A BRF1 PPARA MECOM HOXA3 ATF7 FOSL2 ZNF571 ZNF662 SPI1 MYCN ZNF33A GFI1 MCM3 HNRNPLL SALL4 ZNF397 SNAPC4 ZXDC ZNF555 OSR2 CRX STAT5A ZFP14 INO80 BCL3 ZNF704 L3MBTL4 ZNF283 SMARCA4 EOMES DPF2 MYOCD RUVBL2 ZNF624 ZNF197 KLF10 BMPR1A CBX5 ZNF695 NELFCD SOX21 RXRA ZNF333 TGIF2 ZNF2 ZFP36 ASH1L ZHX2 ZNF674 SNAI1 SRSF9 NCOA2 THAP11 RBM39 ZNF580 ZNF224 NFATC1 ZNF519 PAX7 ZNF174 NFE2L1 ZNF468 AATF RBPJ SOX9 KAT7 ZNF25 RBM14 ZNF707 TSHZ1 ZNF529 ZNF549 RBM22 EZH2 NCOR1 DNMT1 FOXO3 ZNF22 ERF HMGN3 ZZZ3 FOXJ2 CREBBP CBFB AR FOXP4 HOXB7 ZKSCAN2 STAT1 TBX5 FOXK1 ZNF747 ZNF460 STAT3 HDAC1 ZNF658 ZFP41 ZNF273 SOX8 TERT POU2F2 ZBED4 MEF2C TLE3 TCF4 BRF2 IRF9 AEBP2 ZNF280C ELL2 ZNF503 ZNF875 USF1 ZNF383 POU2AF1 CSDC2 CREB5 FLI1 SS18 ZFP82 PML SKI ZNF169 ZNF521 BATF STAT5B ZNF34 PHC1 ZNF211 HNRNPL HINFP RUNX2 ZNF778 ZNF180 DLX6 ZNF670 DMAP1 MBD1 ZSCAN5C NFYA LYL1 ZNF217 CDK2 NANOG ZNF714 ARID5B ZKSCAN5 ZBTB1 ZFP57 SNRNP70 MRTFA ZNF488 ARNT SAP30 HES1 NONO ZNF512B ZFP37 BACC1 ZBTB40 ZNF891 SP140L DEK BCL6B CEBPD ZNF560 RFX3 PATZ1 IRF2BP2 NCOR2 ZFP3 ZNF780A GRHL2 RLF E2F7 ZNF408 ELF4 ZNF26 ZNF77 CBFA2T3 ELF1 ZNF394 ILK TSHZ2 ASCL1 ZNF860 SOX4 ZNF239 RBFOX2 ZIM3 ZNF776 ZNF417 TRRAP GTF3C1 MCM5 ESRRG ELF5 TRPS1 ZBTB8A FOXP2 ARID4B FANCD2 BACH2 ZSCAN22 IRF8 ZNF35 ZNF589 XRCC3 ZNF316 ZNF436 INTS13 BPTF SMC1A NELFA ZNF222 ZBTB16 IRF3 STAG2 VDR ARHGAP35 ZNF221 ZNF79 FIP1L1 ZNF879 ZNF8 ZNF681 TASOR NEUROG2 ZSCAN5A ZNF506 ZNF623 ZNF561 ARID3B ZNF324 PKNOX1 SP4 GLIS1 ZNF121 MCM7 CBX8 BRD7 ZNF766 ZNF329 ZNF595 SOX6 HIF1A HEY1 RUNX1T1 KMT2C ZNF165 ZNF423 SIX4 ZNF557 JUN TEAD1 ZNF440 PTTG1 HNRNPK NAB2 SFPQ ZNF701 YAP1 NSD2 EBF3 NELFE RBBP4 SIX1 SRSF3 CRY2 HCFC1R1 KLF13 ZNF92 NRL NR1H2 ZNF343 ZNF692 ZNF626 RUNX1 ZNF586 CREB1 ATF3 UBN1 ZNF354B POU2F1 RELA EHF CEBPG ZNF487 MYB RPA2 ARID4A MEIS1 E2F8 BCOR ZNF846 KLF3 ZNF543 GATAD2B ZNF799 ESRRA ZNF85 BNC2 ZNF304 ZNF284 FOXL2 ZNF479 GATA4 FOXP1 RREB1 ZNF287 YBX1 MYNN MEIS2 ZNF547 ZNF141 PHF8 ARID2 ZNF660 SUPT6H ZMYND8 PAF1 ZNF501 ZNF445 ZNF175 JMJD1C DIDO1 HNRNPH1 SETDB1 PRDM6 TAF9B EPAS1 SIX5 ZBTB18 NCOA4 CHD2 TSC22D4 ZSCAN2 CXXC4 SIX2 ZNF157 GLYR1 TFAP2C GATA3 PYGO2 ZNF664 HSF2 KDM6B SMARCA2 ONECUT2 HIC1 NFIL3 KMT2D FOXJ3 IFNA1 KDM4A ZNF276 ZBTB7A ASH2L KMT2B BCL11B CLOCK RFX2 MLLT3 MEN1 CEBPA MYOG ZNF37A MITF NFKB1 MXI1 RFX5 ZNF777 ELK1 ZNF184 ZNF583 TOP2A ZSCAN16 ZNF136 ATOH8 NKX2-5 ZSCAN26 ZNF609 SMARCC2 KLF16 ZNF426 ZNF195 ZNF444 ATRX ZNF880 ZNF750 CSNK2A1 ZNF480 POU2F3 ISL2 CXXC5 E4F1 PAXIP1 TAF3 YBX3 UBTF ZNF716 KLF1 BMAL1 FUS
Column: 41467_2025_57433_MOESM4_ESM.xlsx-S8_TF_enrichment-Data_S8_Transcription_factor_enriched_at_parental_regions_Including_two-sided_permutation_test_p-value_using_ENCODE_s_ChIP-seq_data

Genes (61): CDKN1C MEST SLC67A1 BLCAP RTL1 KLF14 FRG1 PEG10 WT1 PHACTR2 FAM50B NAPRT TFPI2 UBE3A SNURF WIF1 GDAP1L1 PAX8 NPAP1 RHOBTB3 SGCE GRB10 SNRPN LRRTM1 NDN CST1 NNAT CPA4 PEG3 MKRN3 KIF25 ZNF331 SLC22A3 MAGEL2 SGK2 ZIM2 ZNF597 NTM LPAR6 IGF2 TRAPPC9 GNG7 DLK1 CMKLR2 KCNQ1 DIRAS3 ZDBF2 ANO1 SLC9A7 GNAS CALCR SLC22A2 PLAGL1 ZNF215 INS KCNK9 UTS2 NAA60 AXL PHLDA2 RB1
Column: 41467_2025_57433_MOESM4_ESM.xlsx-S10_All_imprinted_genes_m-Unnamed_3

Genes (124): IFITM3 IGF2 NPTX1 PDPK1 DIRAS1 RSPH10B KCNK17 SLC9A3 RNASE1 HSBP1L1 SYT9 RB1 NTSR1 PPIE PDE11A MEST MAGEL2 CAPN12 COL9A3 PI16 C11orf21 CD177 PAX8 CLCNKA NDN S100B SYCE1 BMP8B CPA1 DPYSL4 CEACAM21 ZNF331 CYP4V2 GET1 SLC67A1 MYOM2 FLT4 DDX11 SLC25A48 TRAPPC9 NOMO1 CFAP74 ZNF273 BMP8A ABO MZT2A CCDC74B GRB10 ZNF107 CYP2E1 UMODL1 ATAD3C MC1R HERC3 FAM50B EFHD1 MKRN3 PADI2 PZP SCGB1D2 SH3BGR MUC20 GSTM2 TMEM213 AFAP1 PRPH2 IRX4 ZG16B SGCA APOD ZDBF2 MORN1 PM20D1 CYP4F3 KIF25 ERV3-1 MUC4 PGGHG SDK1 TBX1 ERICH1 ESPNL PLAGL1 NAP1L5 HES6 PTCHD3 CYP4F8 EIF4E2 SNU13 SNTG2 PRKRA C3AR1 KLK10 LPAR6 STMN3 FAM131C SYNM DIRAS3 PSCA RPSA SLC28A2 TUBA3D SNRPN MSLN MAB21L4 YBEY DUSP22 KCNQ1 SLC29A4 FBXO17 FN3K LCA5L DLK1 POLE TNNT3 TACC3 IRF4 PEG3 BCAS1 ZIM2 UPK3BL1 PRAP1 SPRN PLEKHG4B
Column: 41467_2025_57433_MOESM4_ESM.xlsx-S11_biased_genes_near_pa-Unnamed_4; 41467_2025_57433_MOESM4_ESM.xlsx-S15_Biased_genes_phenoty-Unnamed_4

Genes (69): SDK1 MKRN3 TRAPPC9 LPAR6 PLAGL1 PM20D1 SLC25A48 DLK1 EFHD1 PLEKHG4B LCA5L DDX11 ABO C11orf21 PADI2 PAX8 SYNM PRAP1 COL9A3 MUC4 KIF25 CFAP74 MC1R GET1 POLE ZNF273 PDPK1 SNTG2 SLC9A3 TBX1 STMN3 NTSR1 BMP8B IGF2 FBXO17 IRF4 SLC29A4 ERICH1 CAPN12 FLT4 GRB10 MYOM2 FAM131C TACC3 RB1 BCAS1 MAB21L4 SNRPN ESPNL UMODL1 SLC67A1 IRX4 PRPH2 KCNQ1 PDE11A TNNT3 EIF4E2 SYT9 SNU13 PSCA MUC20 AFAP1 MORN1 PPIE PRKRA SLC28A2 ZNF331 CYP2E1 S100B
Column: 41467_2025_57433_MOESM4_ESM.xlsx-S13_Parental_GWAS_biased-Unnamed_4

Genes (54): CMKLR2 PROSER2 ZNF714 AXL IGF2 RAB7A MKRN3 ARVCF PRMT2 CBR1 SNRPN BLCAP DLGAP2 SLC67A1 NAA60 SNURF PLAGL1 GRB10 ZNF331 RYR3 NAP1L5 PSCA DIRAS3 FRG1 NNAT GNAS FAM149A INS RTL1 PEG3 PLEKHG4B ZNF597 FAM50B CACNA1A KIF25 NPAP1 PAX8 ZDBF2 DLK1 TRAPPC9 MAGEL2 FGF12 NDN ART5 SCIN ZNF215 MEST SNU13 LPAR6 PTCHD3 ZIM2 KCNQ1 UTS2 RB1
Column: 41467_2025_57433_MOESM4_ESM.xlsx-S14_PanelApp_imp_panel-Unnamed_3

Genes (33): CPA4 SGK2 KIF25 RB1 NTM RHOBTB3 INS IGF2 AXL GNG7 KCNQ1 PAX8 PHLDA2 UBE3A LPAR6 TRAPPC9 WIF1 SLC22A2 BLCAP MEST SLC67A1 PLAGL1 ZNF331 GRB10 GNAS DIRAS3 TFPI2 ANO1 PHACTR2 NAA60 FRG1 SLC22A3 ZNF215
Column: 41467_2025_57433_MOESM4_ESM.xlsx-S16_Escape_of_imprinting-Unnamed_4

Paper: PMC11897249
